Paper: PMC10984622 (part 3 of 6)
Gene lists read by software from the paper's tables and supplementary files (Rummagene). Names were converted to human gene symbols, whatever the organism studied; row order is not kept.

Column: pwad038_suppl_supplementary_table_s4.xlsx-P2_Fedratinib-Vivo_DN
Genes (2240): A4GALT, AAMDC, AARSD1, ABCA1, ABCF1, ABCG1, ABHD11, ABHD14A, ABHD14B, ABHD17C, ABLIM2, ABO, ABR, ABRACL, ACADVL, ACAP1, ACBD4, ACBD6, ACSBG1, ACTL10, ACYP1, ACYP2, ADAP1, ADCK1, ADCK5, ADISSP, ADPRS, AFMID, AFTPH, AGAP3, AGAP4, AGAP6, AGAP9, AGBL2, AGBL3, AGTRAP, AIMP1, AIP, AK3, AKAP9, AKR1A1, AKR7L, ALDH4A1, ALG13, ALG14, ALKBH2, ALKBH3, AMN, AMY1A, AMY1B, AMY1C, AMY2A, AMY2B, ANAPC11, ANAPC13, ANAPC16, ANAPC4, ANAPC7, ANKDD1A, ANKDD1B, ANKHD1, ANKHD1-EIF4EBP3, ANKRD11, ANKRD12, ANKRD13D, ANKRD18A, ANKRD20A1, ANKRD23, ANKRD24, ANKRD26, ANKRD36, ANKRD36B, ANKRD36C, ANKRD39, ANKRD40CL, ANKRD49, ANKS3, ANO9, ANP32B, ANTKMT, AP1S1, AP2S1, AP3S1, AP4B1, AP5S1, APOL1, APOL2, APRT, ARF3, ARFRP1, ARG1, ARHGAP22, ARHGAP45, ARHGEF10L, ARID3A, ARID4A, ARID4B, ARL16, ARL2, ARL6IP1, ARL8A, ARLN, ARMCX4, ARPC1A, ARPC1B, ARPC3, ARPC4, ARRB2, ARRDC1, ARRDC2, ARSA, ARSL, ASB3, ASCL2, ASIC1, ASPHD1, ASPSCR1, ATF4, ATF5, ATG16L2, ATOX1, ATP1B3, ATP5F1D, ATP5F1E, ATP5MC1, ATP5MC2, ATP5ME, ATP5MF, ATP5MG, ATP5MJ, ATP5MK, ATP5PD, ATP5PF, ATP5PO, ATP6V0E1, ATP6V1C2, ATP6V1G1, ATRAID, ATRX, ATXN2, AUP1, AURKAIP1, AVEN, AXIN2, B3GALT6, B3GAT3, B4GALT7, BABAM1, BABAM2, BAG1, BAIAP2L2, BANF1, BAX, BAZ1A, BBC3, BBIP1, BBLN, BBOX1, BCAM, BCAP31, BCDIN3D, BCKDK, BCL11A, BCL2L1, BDH1, BDKRB2, BEX5, BICDL2, BIK, BIVM, BLCAP, BLOC1S1, BLOC1S2, BLOC1S4, BNIP3, BOD1L1, BOLA2B, BOLA3, BORCS6, BORCS7, BORCS8, BRD10, BRD7, BRD9, BRI3, BRIX1, BRK1, BRSK2, BTF3, C11orf68, C11orf71, C12orf43, C14orf119, C14orf93, C15orf40, C17orf113, C17orf58, C17orf75, C18orf21, C19orf53, C1D, C1QTNF1, C1QTNF12, C1orf35, C1orf53, C2, C2CD4D, C2orf68, C2orf76, C2orf92, C5orf63, C6orf132, C6orf163, C8orf58, C8orf76, C8orf82, C9orf78, CA13, CA3, CACNB2, CACNG4, CACNG8, CALM2, CAMK2N1, CAMKK1, CAMLG, CAMTA1, CAPNS1, CAPS, CARD16, CARHSP1, CARS2, CASP8, CATSPER2, CATSPERQ, CBLC, CBR1, CBR3, CBX3, CBY1, CCAR1, CCDC112, CCDC12, CCDC122, CCDC124, CCDC137, CCDC146, CCDC150, CCDC159, CCDC175, CCDC18, CCDC181, CCDC24, CCDC32, CCDC34, CCDC57, CCDC59, CCDC61, CCDC66, CCDC71, CCDC85B, CCDC88B, CCDC92, CCNI, CCNL2, CCNQ, CCS, CD151, CD200R1, CD200R1L, CD63, CD81, CDC16, CDC26, CDC34, CDC42EP5, CDIPT, CDK10, CDK11B, CDK18, CDK9, CEBPB, CEBPD, CEBPZOS, CELF1, CELF5, CENATAC, CENPB, CENPS, CENPT, CENPX, CEP250, CEP290, CEP43, CEP72, CEP95, CERS5, CETN2, CETN3, CFAP298, CFAP36, CFAP44, CFAP68, CFAP92, CFDP1, CGREF1, CHCHD1, CHCHD10, CHCHD5, CHCHD7, CHD4, CHD7, CHEK2, CHMP2A, CHMP3, CHMP4A, CHMP4B, CHMP6, CHRAC1, CHRNG, CHST12, CIAO2A, CIAO3, CIB1, CIBAR1, CIRBP, CIRSR, CISD1, CISD2, CISD3, CITED4, CLBA1, CLDN15, CLDN7, CLEC11A, CLEC19A, CLEC2D, CLIC3, CLSPN, CLTB, CMC2, CMSS1, CMTM7, CNFN, CNIH4, CNKSR1, CNOT2, CNPPD1, CNPY2, CNPY3, CNPY4, CNTD1, COA3, COA4, COA5, COA6, COA8, COG8, COMMD1, COMMD3, COMMD4, COMMD5, COMMD6, COMMD7, COMT, COMTD1, COPE, COPRS, COPS7A, COPS9, COPZ1, COQ4, CORO7, COX14, COX16, COX17, COX19, COX4I1, COX5A, COX5B, COX6A1, COX6B1, COX6B2, COX6C, COX7A2, COX7B, COX7C, COXFA4, COXFA4L3, CPNE1, CPNE7, CRABP2, CRAMP1, CRLS1, CROCC, CRYGS, CRYZL1, CSAD, CSNK1E, CSNK2B, CSPP1, CST3, CTBP1, CTDNEP1, CTDSP1, CTSD, CTSK, CTTNBP2, CTU1, CTXND1, CUEDC2, CUTA, CUTC, CWC15, CWF19L2, CX3CL1, CXCL2, CXXC5, CYB561D2, CYB5A, CYBC1, CYP20A1, CYP24A1, CYP2D6, CYP2D7, CYP2W1, CZIB, D2HGDH, DAD1, DAPK2, DARS1, DAZAP1, DBI, DCAF15, DCAF16, DCDC2B, DCLRE1C, DCTN6, DCTPP1, DCXR, DDAH2, DDTL, DDX19A, DDX19B, DDX28, DDX42, DDX43, DDX51, DDX55, DECR2, DEFB1, DENND10, DENND2A, DENND3, DENND6B, DENR, DEPP1, DFFA, DGAT1, DGUOK, DHFR2, DHODH, DHRS1, DHRS11, DHRS12, DHRS4, DHRS4L2, DHRS7B, DIMT1, DKC1, DMAC1, DMAC2L, DNAAF10, DNAAF4, DNAJC1, DNAJC15, DNAJC17, DNAJC19, DNAJC2, DNAJC30, DNAJC4, DNAJC8, DNLZ, DNPEP, DNPH1, DOC2A, DOK4, DPCD, DPH7, DPM2, DPM3, DPP7, DPT, DPY30, DRAP1, DRC12, DRC4, DRD4, DSTYK, DTD1, DTNBP1, DUS1L, DUSP12, DUSP15, DUSP18, DUSP23, DUT, DXO, DYNC2I1, DYNC2LI1, DYNLRB1, DYNLT1, EAF2, EAPP, EBAG9, EBF4, EBPL, ECHDC2, ECHS1, ECI2, EDDM13, EDF1, EDN1, EEF1AKMT1, EEF1AKMT2, EEF1AKMT3, EEF1E1, EEFSEC, EFNA3, EFNA4, EID2, EID2B, EIF2S2, EIF3J, EIF4EBP1, EIF4EBP3, EIF4ENIF1, EIF5A, EIF5B, EIF6, ELAC1, ELMO3, ELOB, ELOC, EMG1, ENDOV, ENKD1, ENSA, ENTPD1, ENY2, EPB41L1, EPOR, EPS8L2, ERAL1, ERCC1, ERG28, ERGIC3, ERH, ERICH1, ERICH4, ERLN, ERMARD, ERP29, ESD, ESF1, ETFB, ETHE1, EVA1B, EVI2A, EXD3, EXOC3L4, EXOSC1, EXOSC3, EXOSC4, EXOSC6, EXOSC7, EXOSC8, F11R, F8A1, F8A3, FAAH, FAAP100, FAAP20, FABP1, FABP6, FADS3, FAHD1, FAIM, FAM117A, FAM133B, FAM162A, FAM174C, FAM193B, FAM204A, FAM221A, FAM229A, FAM234A, FAM3A, FAM50A, FAM76A, FAM89B, FANK1, FAU, FBF1, FBXL15, FBXL6, FBXO31, FBXO44, FBXO46, FBXW4, FBXW7, FBXW9, FCGRT, FEZ2, FGFBP3, FGR, FHOD1, FIBP, FIS1, FKBP1A, FKBP1C, FKBP2, FKBP3, FKBP8, FKBPL, FLOT1, FN3K, FN3KRP, FNBP4, FOXP1, FPGS, FRA10AC1, FRG1, FRMPD2, FSIP1, FTL, FUNDC1, FUNDC2, FUOM, FUS, FXN, FXYD5, G6PC3, GABARAPL2, GABPB2, GADD45G, GADD45GIP1, GALK1, GALNT6, GALT, GAN, GAR1, GARIN1A, GAS6, GATD1, GBP2, GCA, GCDH, GCFC2, GCSH, GDPGP1, GEMIN6, GEMIN7, GFUS, GGCT, GGNBP2, GGPS1, GGTLC2, GID8, GIMAP2, GINM1, GK5, GLI4, GLOD4, GLRX2, GNB4, GNG5, GNL3, GNPTG, GOLGA4, GOLGA6L10, GOLGA6L4, GOLGA6L9, GORAB, GPANK1, GPATCH4, GPCPD1, GPR15LG, GPR34, GPX2, GPX4, GRIN3A, GRINA, GRIPAP1, GSDMB, GSDMD, GSTA4, GSTK1, GSTO1, GSTO2, GSTP1, GTF2H5, GTF2IRD2, GTF2IRD2B, GTF3A, GTF3C6, GUK1, H1-10, H1-2, H2AC8, H2AJ, H3-3A, HAAO, HAGHL, HCFC1R1, HDAC10, HDAC11, HDAC8, HDDC2, HDGFL2, HDHD3, HEATR6, HEBP1, HELLS, HENMT1, HES1, HEXA, HEXD, HFE, HGH1, HHLA1, HIF3A, HIGD1A, HIGD2A, HINT1, HIRA, HMBOX1, HMGCL, HMGN1, HMGN3, HMGN5, HNRNPA1, HNRNPA1L2, HNRNPA1L3, HNRNPD, HNRNPDL, HNRNPUL2, HOXA2, HOXB3, HOXB7, HOXB8, HP1BP3, HPCA, HPDL, HRAS, HRCT1, HSBP1L1, HSCB, HSD11B1L, HSD17B10, HSD17B8, HSD3B7, HSF4, HSFX2, HSH2D, HSPBAP1, HSPE1, HYAL2, IAH1, IBA57, IDUA, IER3IP1, IFI27, IFI27L2, IFI35, IFIT3, IFITM1, IFITM3, IFT172, IFT20, IFT22, IFT25, IFT38, IFT43, IFT80, IFTAP, IGBP1, IGFBP3, IGSF6, IL10RB, IL17RE, IL18, IL24, IL2RG, IL32, IL3RA, IL40, IMMP1L, IMMP2L, IMP3, IMPA1, INAFM1, ING4, ING5, INO80C, INSL3, INTS11, IP6K2, IQCC, IRF1, IRF5, ISCA2, ISG15, ISOC2, ISY1, ITFG2, ITGA3, ITGAE, ITPA, IZUMO4, JAG2, JMJD4, JOSD2, JPT1, JTB, JUND, KANTR, KCNK6, KCNMB4, KCNN4, KCP, KDELR1, KGD4, KIAA0930, KIF20B, KIF3A, KIF9, KIFC2, KIN, KLHDC1, KLHDC4, KLHL35, KMT2E, KNOP1, KPNA5, KPTN, KRABD4, KRI1, KRIT1, KRT10, KRT7, KRTAP5-1, KRTCAP3, KTI12, KTN1, L3MBTL2, LACTB2, LAGE3, LAMTOR2, LAMTOR4, LAMTOR5, LARP7, LAT2, LCMT1, LCN12, LDHB, LENG1, LETMD1, LGALS1, LIAS, LIAT1, LIN7B, LIPT1, LLPH, LOC102724594, LPAR6, LPCAT1, LPCAT4, LPO, LPP, LRIT2, LRRC27, LRRC42, LRRC45, LRRC56, LRRC75A, LRRC75B, LRRFIP2, LRRN3, LRSAM1, LSM12, LSM14B, LSM3, LSM5, LSM7, LSM8, LSMEM1, LTC4S, LTV1, LUC7L, LUC7L3, LY6E, LY6G6C, LY6G6D, LY6G6F-LY6G6D, LY75, LYAR, LYG1, LYPLA2, LYPLAL1, LYRM1, LYRM2, LYRM4, LYRM9, LYSET, LZTR1, MACROH2A1, MAF1, MAGEF1, MAGI2, MAGIX, MAGOH, MAK, MANBAL, MAP1LC3A, MAP2K7, MAP3K13, MAP3K7CL, MAP7D3, MAPK15, MARCHF9, MARCKSL1, MARK3, MATN4, MBD3, MBLAC1, MCRIP1, MCRIP2, MCTS1, MDFI, MDM4, ME3, MEAF6, MED10, MED11, MED19, MED4, MED7, MED9, MEMO1, METAP1D, METAP2, METRN, METTL1, METTL18, METTL23, METTL25B, METTL26, METTL27, METTL2B, METTL5, MFF, MFSD2B, MFSD8, MGMT, MGST2, MGST3, MIB2, MICAL1, MICOS13, MICU2, MIEF2, MIEN1, MIIP, MISO1, MISP3, MITD1, MIX23, MKRN2OS, MLXIPL, MMAB, MMP24OS, MOB2, MOB3C, MOGAT3, MORN1, MORN2, MPDU1, MPHOSPH10, MPHOSPH8, MPI, MPP3, MPV17, MRFAP1L1, MROH6, MRPL1, MRPL12, MRPL14, MRPL17, MRPL2, MRPL20, MRPL21, MRPL23, MRPL24, MRPL27, MRPL28, MRPL33, MRPL34, MRPL40, MRPL41, MRPL43, MRPL47, MRPL51, MRPL52, MRPL54, MRPL55, MRPL57, MRPL58, MRPS15, MRPS17, MRPS21, MRPS26, MRPS31, MRPS33, MRPS34, MRPS5, MRTO4, MSANTD3, MSH5, MSRB1, MSRB2, MT-ATP6, MT-ATP8, MT-CO1, MT-CO2, MT-CO3, MT-CYB, MT-ND1, MT-ND2, MT-ND3, MT-ND4, MT-ND4L, MT-ND5, MT-ND6, MT1E, MTA3, MTERF2, MTERF3, MTERF4, MTF2, MTIF3, MTLN, MTRES1, MTRFR, MUC1, MUC12, MUC17, MUC3A, MUC6, MUTYH, MVB12A, MX2, MXD3, MYCBP, MYG1, MYL11, MYL12B, MYL5, MYL6, MYL6B, MYLIP, MYO15B, MYO16, MYO1F, MYZAP, MZF1, MZT2A, MZT2B, N4BP2L2, NAA10, NAA38, NAA80, NACA, NADSYN1, NAGLU, NAIP, NAP1L1, NAP1L5, NAPB, NAPRT, NASP, NAT14, NAT8, NAT9, NAXE, NBDY, NBL1, NBPF10, NBPF11, NBPF15, NBPF19, NBPF20, NBPF8, NCBP2, NCBP2AS2, NDUFA1, NDUFA11, NDUFA12, NDUFA2, NDUFA3, NDUFA6, NDUFA9, NDUFAB1, NDUFAF2, NDUFAF3, NDUFAF8, NDUFB1, NDUFB10, NDUFB11, NDUFB2, NDUFB3, NDUFB4, NDUFB5, NDUFB6, NDUFB7, NDUFB8, NDUFB9, NDUFC1, NDUFC2, NDUFS4, NDUFS5, NDUFS6, NDUFV3, NECAP2, NECTIN4, NEDD8, NEK3, NEK5, NEK8, NELFE, NEMF, NENF, NFIA, NFIB, NFKBID, NFKBIL1, NFU1, NGDN, NHERF4, NICOL1, NIT1, NIT2, NKAP, NKD2, NMB, NME1, NME2, NME3, NME4, NME9, NMI, NMRAL1, NMT2, NOB1, NOL12, NOL3, NOL9, NOP10, NOP56, NOP58, NOPCHAP1, NOSIP, NOSTRIN, NOXA1, NPC2, NPDC1, NPEPL1, NPHP3, NPIPA1, NPIPA2, NPIPA3, NPIPA5, NPIPA7, NPIPA9, NPIPB11, NPIPB12, NPIPB13, NPIPB15, NPIPB3, NPIPB5, NPIPB6, NPIPB9, NPM3, NPRL3, NR1H3, NR2C2AP, NR2F6, NRDE2, NRIP2, NRTN, NSA2, NSFL1C, NSMCE1, NSMCE4A, NSRP1, NT5C, NT5C3B, NTAQ1, NTHL1, NUDCD2, NUDT1, NUDT14, NUDT18, NUDT2, NUP62, NUTF2, NUTM2B, NXT1, OCEL1, OCIAD1, OCIAD2, ODF2L, OFD1, OGFOD3, OGFR, OMG, OPN1SW, OR10A2, OR2AG1, ORAI2, ORAI3, ORMDL2, ORMDL3, OSGEP, OST4, OTUB1, OTULINL, OXER1, OXLD1, OXTR, PA2G4, PAAF1, PABIR2, PABIR3, PABPC1, PABPC1L, PABPC4, PABPN1, PAFAH1B3, PAM16, PARK7, PARL, PARP10, PARP12, PARP6, PARP9, PATZ1, PAXX, PBDC1, PBX4, PCBD1, PCBP2, PCED1A, PCGF2, PCLAF, PCYT2, PDAP1, PDCD5, PDCD6, PDCD7, PDRG1, PDXK, PDZD11, PDZD2, PDZK1IP1, PEBP1, PEDS1, PELP1, PERM1, PES1, PET117, PEX11B, PEX11G, PEX14, PEX16, PEX39, PFDN1, PFDN2, PFDN4, PFDN5, PFDN6, PFN1, PGAP2, PGAP3, PGGHG, PGGT1B, PGLS, PGPEP1, PHACTR1, PHACTR4, PHF11, PHF14, PHGR1, PHIP, PHKG1, PHKG2, PHPT1, PHYKPL, PI3, PICK1, PID1, PIF1, PIGBOS1, PIGC, PIGM, PIGQ, PIGZ, PIH1D1, PILRA, PILRB, PIN4, PIPOX, PLA2G2A, PLA2G6, PLAAT4, PLAT, PLBD2, PLD3, PLEKHA4, PLEKHJ1, PLEKHN1, PLEKHS1, PLGRKT, PLK5, PLPP2, PLPP6, PMF1, PMPCA, PMPCB, PNISR, PNKD, PNKP, PNPLA7, POC5, POGZ, POLA2, POLD4, POLE4, POLR1C, POLR1D, POLR1G, POLR1H, POLR2F, POLR2G, POLR2H, POLR2I, POLR2J, POLR2J2, POLR2J3, POLR2K, POLR2L, POLR2M, POLR3GL, POLR3H, POLR3K, POMP, POMZP3, POP5, POU2F1, POU5F1B, PPCDC, PPDPF, PPIA, PPIAL4E, PPIB, PPIG, PPIH, PPL, PPM1B, PPM1N, PPOX, PPP1R12A, PPP1R13L, PPP1R14B, PPP1R14D, PPP1R16A, PPP1R1B, PPP1R35, PPP1R3E, PPP2R3B, PPP6R2, PQBP1, PRAF2, PRAP1, PRDX5, PRDX6, PRKAB1, PRKAR1B, PRKCSH, PRKRIP1, PROC, PROCR, PRPF31, PRR13, PRR3, PRR4, PRR5, PRR7, PRRC2C, PRRT2, PRSS16, PRSS3, PRSS48, PSENEN, PSIP1, PSMA1, PSMA4, PSMA6, PSMA7, PSMB1, PSMB10, PSMB3, PSMB4, PSMB6, PSMC5, PSMD13, PSMD4, PSME1, PSME2, PSME3IP1, PSMG2, PSMG3, PSMG4, PSORS1C1, PSORS1C2, PTCD1, PTGES3L, PTK6, PTMA, PTMS, PTP4A3, PTPN18, PTPN2, PTPN22, PTPN6, PTPRU, PTRH2, PTRHD1, PTS, PUS1, PXMP2, PYCARD, PYCR3, PYM1, QDPR, QPCTL, QPRT, QTRT1, R3HDM2, R3HDM4, RAB11A, RAB11B, RAB11FIP3, RAB13, RAB17, RAB25, RAB40B, RAB40C, RAB6D, RABAC1, RABEP2, RABL2B, RABL6, RAC1, RAD54L2, RALBP1, RALGDS, RAMAC, RAMACL, RANBP1, RAPGEF6, RAPGEFL1, RARA, RASSF7, RBBP6, RBFA, RBIS, RBM25, RBM26, RBM27, RBM4, RBM4B, RBM6, RBM8A, RBMS2, RBMX2, RBPMS, RBX1, RCCD1, RCN1, RCN3, RDH11, RDH14, REC8, RECQL5, RETREG1, REX1BD, REXO2, RFNG, RFXAP, RGS10, RGS22, RHBDD3, RHD, RHNO1, RHOC, RHOD, RHPN1, RIDA, RINL, RIOK1, RIPK3, RMI2, RMND1, RNASEH2C, RNASET2, RNF126, RNF145, RNF181, RNF186, RNF187, RNF208, RNF220, RNF43, RNF7, RNFT1, RNFT2, RNPEPL1, RNPS1, ROBO3, ROMO1, RP9, RPGR, RPL10, RPL10A, RPL11, RPL12, RPL13, RPL13A, RPL14, RPL15, RPL18, RPL18A, RPL19, RPL21, RPL22, RPL22L1, RPL23, RPL23A, RPL24, RPL26, RPL26L1, RPL27, RPL27A, RPL28, RPL29, RPL3, RPL30, RPL31, RPL32, RPL34, RPL35, RPL35A, RPL36, RPL36A, RPL36AL, RPL37, RPL37A, RPL38, RPL39, RPL41, RPL5, RPL6, RPL7, RPL7A, RPL8, RPL9, RPLP1, RPLP2, RPP25L, RPP38, RPS10, RPS11, RPS12, RPS13, RPS14, RPS15, RPS15A, RPS16, RPS17, RPS18, RPS19, RPS19BP1, RPS20, RPS21, RPS23, RPS24, RPS25, RPS26, RPS27, RPS27A, RPS27L, RPS28, RPS29, RPS3, RPS3A, RPS4X, RPS5, RPS6, RPS6KA5, RPS6KL1, RPS7, RPS8, RPS9, RPSA, RPSA2, RPUSD2, RPUSD3, RRAGB, RRAGC, RRAS, RRBP1, RRP1, RRP7A, RSAD1, RSBN1L, RSF1, RSL1D1, RSPH1, RSPH4A, RTF1, RTP4, RUNDC1, RWDD1, RWDD2B, RWDD3, S100A10, S100A11, S100A13, S100A2, S100A6, S100P, SAMD1, SAP18, SAP30BP, SAPCD1, SAR1A, SARNP, SAT1, SAT2, SBSPON, SCAND1, SCAPER, SCNM1, SCO2, SCRN2, SCX, SDAD1, SDC4, SDCCAG8, SDF2, SDHAF1, SDHAF2, SEC61G, SEC62, SECISBP2, SELENOH, SELENOO, SEM1, SEMA3B, SERF1A, SERF1B, SERF2, SERGEF, SERPINB6, SERPINB9, SETD4, SEZ6L2, SF3B5, SF3B6, SFI1, SFR1, SFSWAP, SFT2D1, SFT2D2, SFXN4, SGF29, SGSH, SH2D2A, SH2D3A, SH3BGRL3, SH3BP2, SH3GLB2, SH3YL1, SHARPIN, SHB, SHFL, SHISA5, SHOC1, SHPK, SIAH1, SIGIRR, SIL1, SIRAL2, SIRT3, SIRT7, SIVA1, SKP1, SLC12A9, SLC23A3, SLC25A1, SLC25A10, SLC25A16, SLC25A26, SLC25A27, SLC25A28, SLC25A39, SLC26A7, SLC26A8, SLC27A1, SLC27A5, SLC29A2, SLC2A11, SLC30A4, SLC33A2, SLC35A1, SLC35H1, SLC39A3, SLC39A4, SLC39A5, SLC50A1, SLC51B, SLC61A1, SLC66A1, SLC75A1, SLC7A8, SLCO1B3, SLIRP, SLPI, SLTM, SLX9, SMDT1, SMIM1, SMIM11, SMIM19, SMIM20, SMIM22, SMIM24, SMIM26, SMIM29, SMIM30, SMIM7, SMIM8, SMKR1, SMPD2, SMS, SMUG1, SNAPC5, SNF8, SNORC, SNRNP35, SNRPA1, SNRPB2, SNRPD2, SNRPE, SNRPF, SNRPG, SNTA1, SNU13, SNX21, SOD1, SOX4, SP110, SPACA4, SPAG7, SPATA1, SPATA2L, SPATA33, SPATC1L, SPCS1, SPDYE1, SPDYE10, SPDYE11, SPDYE16, SPDYE18, SPDYE2, SPDYE21, SPDYE2B, SPDYE3, SPDYE5, SPDYE6, SPDYE8, SPDYE9, SPG21, SPG7, SPICE1, SPINK1, SPINK5, SPINT2, SPIRE2, SPMIP1, SPNS3, SPPL2B, SPPL3, SPRN, SPRYD4, SPSB2, SQOR, SRA1, SRC, SREBF1, SREK1, SRP14, SRP19, SRRM1, SRSF11, SRSF2, SRSF4, SRSF5, SRSF8, SS18L2, SSB, SSBP1, SSBP3, SSBP4, SSNA1, SSR2, SSR4, SSU72, STAT3, STING1, STK16, STK25, STK32C, STK38, STMN1, STMP1, STRADA, STX10, STX16, STX4, STX8, STXBP2, STXBP3, SUB1, SUGP1, SULT1A1, SUMO1, SUMO2, SUMO3, SUMO4, SUPT3H, SURF1, SURF2, SURF6, SVBP, SWI5, SWSAP1, SYCP3, SYF2, SYNGAP1, TADA2A, TAF11, TAF12, TAF15, TAF1D, TAF4, TAF6L, TAF9, TAS2R14, TAS2R4, TATDN1, TAX1BP3, TBC1D17, TBC1D3, TBC1D3C, TBC1D3D, TBC1D3E, TBC1D3F, TBC1D3G, TBC1D3H, TBC1D3I, TBC1D3K, TBC1D3L, TBCA, TBCB, TBL1XR1, TBX19, TCAF1, TCEA2, TCEAL4, TCEAL8, TCEAL9, TCF25, TCF7L1, TDG, TELO2, TEX264, TFAP4, TFF3, TFPT, TGIF1, THAP7, THBS3, THG1L, THOC2, THOC6, THOC7, THRAP3, THUMPD2, THYN1, TIGD6, TIMM22, TIMM8B, TIMM9, TIMMDC1, TIMP1, TINF2, TLCD1, TLCD2, TLX1, TM2D1, TM2D3, TM4SF5, TMA7, TMBIM4, TMC5, TMC6, TMC8, TMCO1, TMCO6, TMED1, TMED3, TMED9, TMEM101, TMEM106A, TMEM120A, TMEM126A, TMEM128, TMEM134, TMEM139, TMEM141, TMEM147, TMEM14B, TMEM14C, TMEM158, TMEM160, TMEM175, TMEM177, TMEM18, TMEM191B, TMEM191C, TMEM203, TMEM205, TMEM208, TMEM219, TMEM222, TMEM223, TMEM230, TMEM231, TMEM234, TMEM238, TMEM248, TMEM256, TMEM258, TMEM259, TMEM266, TMEM37, TMEM41B, TMEM44, TMEM51, TMEM52, TMEM53, TMEM54, TMEM59, TMEM60, TMEM69, TMEM91, TMPRSS3, TMSB10, TMSB4X, TMT1B, TMUB1, TMUB2, TNFRSF14, TNFRSF1B, TNFSF10, TNNC1, TNRC6B, TOM1, TOMM22, TOMM7, TOP1MT, TOP6BL, TP53, TP53I13, TPD52L1, TPGS1, TPRKB, TPRN, TPT1, TRADD, TRAPPC1, TRAPPC14, TRAPPC2, TRAPPC2L, TRAPPC3, TRAPPC4, TRAPPC6A, TRIM33, TRIM38, TRIM47, TRIM56, TRIP6, TRIR, TRMT1, TRMT10B, TRMT10C, TRMT112, TRMT13, TRMT2A, TRMT6, TRPM6, TRPT1, TRPV1, TSEN2, TSEN54, TSFM, TSHZ2, TSLIG1, TSNARE1, TSNAX, TSPAN1, TSPAN15, TSPAN3, TSPAN8, TSPO, TSR2, TSR3, TST, TSTD1, TSTD3P, TTC32, TTC34, TTF1, TUSC2, TUT1, TVP23C, TXN, TXN2, TXNDC17, TXNL4A, U2AF1, U2SURP, UACA, UBA52, UBALD2, UBC, UBE2D4, UBE2F, UBE2I, UBE2L6, UBL5, UBLCP1, UBXN1, UBXN6, UCHL3, UCN, UFC1, ULK3, UNC5CL, UNC93B1, UNK, UPF2, UPF3A, UPF3B, UQCC2, UQCC3, UQCC5, UQCC6, UQCR10, UQCR11, UQCRB, UQCRH, UQCRHL, UQCRQ, URAD, URM1, UROD, USE1, USP16, USP27X, USP6, UTP3, UTS2, UXT, VAMP2, VAMP8, VCPKMT, VEGFB, VKORC1, VNN1, VPS25, VPS28, VPS29, VPS33B, VPS9D1, VWA1, WASHC1, WBP2NL, WBP4, WDR13, WDR35, WDR45, WDR54, WDR59, WDR5B, WFDC10B, WHR1, WWTR1, XIAP, XPA, XXYLT1, XYLT2, YAE1, YBEY, YBX3, YDJC, YIPF3, YJU2, YPEL3, YWHAB, YY2, ZBTB20, ZBTB22, ZBTB48, ZC2HC1A, ZC3H13, ZC3H15, ZC3H8, ZC4H2, ZCCHC17, ZCCHC9, ZCRB1, ZCWPW1, ZDHHC24, ZFAND2B, ZFPM1, ZFTRAF1, ZFYVE27, ZIC2, ZMAT2, ZMYM6, ZMYND19, ZMYND8, ZNF133, ZNF154, ZNF16, ZNF195, ZNF22, ZNF224, ZNF239, ZNF251, ZNF26, ZNF266, ZNF280D, ZNF292, ZNF302, ZNF32, ZNF358, ZNF394, ZNF414, ZNF428, ZNF433, ZNF439, ZNF44, ZNF444, ZNF461, ZNF487, ZNF500, ZNF502, ZNF511, ZNF559, ZNF563, ZNF564, ZNF57, ZNF579, ZNF580, ZNF581, ZNF587B, ZNF629, ZNF652, ZNF653, ZNF660, ZNF671, ZNF688, ZNF691, ZNF7, ZNF706, ZNF711, ZNF738, ZNF747, ZNF75A, ZNF763, ZNF766, ZNF768, ZNF775, ZNF784, ZNF785, ZNF789, ZNF791, ZNF799, ZNF814, ZNF827, ZNF830, ZNF837, ZNF865, ZNF875, ZNG1B, ZNG1E, ZNG1F, ZNHIT1, ZNRD2, ZP3, ZRANB2, ZRSR2, ZSCAN16, ZSWIM1, ZSWIM7, ZSWIM9

Column: pwad038_suppl_supplementary_table_s4.xlsx-P2_Tamoxifen-Vivo_UP
Genes (1016): A1CF, AAK1, ABCB11, ABCD3, ABHD18, ABHD5, ACACB, ACAD10, ACAD8, ACAP2, ACBD3, ACER2, ACTA2, ADAMTSL1, ADCY5, ADH1C, ADH6, ADPRHL1, ADTRP, AFF1, AFG1L, AGR3, AHCYL2, AHI1, AHR, AHSA1, AJM1, AK6, AKAP9, ALDH1A1, ALDH3A1, ALDH6A1, ALDH9A1, ALPK1, ANK3, ANKMY2, ANKRD12, ANKRD13C, ANKRD30BL, ANKS4B, ANTXR2, ANXA13, AP5M1, APAF1, APBA1, APOOL, ARCN1, ARFGEF1, ARHGAP31, ARHGEF2, ARHGEF26, ARHGEF38, ARID3B, ARID4A, ARID4B, ARK2N, ARL14EP, ARL4A, ARPIN, ASAP3, ATAD2B, ATF2, ATG4A, ATG5, ATL3, ATP12A, ATP1B1, ATP2A3, ATP5ME, ATP5MG, ATPSCKMT, ATXN3, AUH, AZIN1, B3GAT3, B4GALNT2, BACE1, BAG3, BAIAP3, BANP, BATF2, BAZ1B, BBS7, BBX, BCAS1, BCL11B, BCORL1, BEST1, BET1, BHLHE41, BIRC2, BIVM, BKGD, BMP2, BRAF, BRD10, BRD2, BTBD10, BTBD3, BTNL3, BTNL8, C11orf42, C11orf86, C17orf67, C18orf54, C1orf115, C1orf35, C2CD2L, C3orf38, C3orf85, CA13, CA2, CACNB3, CACUL1, CACYBP, CALCOCO2, CALM1, CAMK2D, CAMK2N1, CARNMT1, CASP2, CASP3, CAT, CBLL1, CCDC117, CCDC126, CCDC170, CCDC171, CCDC34, CCDC82, CCDC90B, CD177, CD200, CD82, CD99, CDC14A, CDH13, CDHR1, CDHR5, CDK13, CDK2AP2, CDKAL1, CDKL5, CDKN2AIP, CDKN2B, CELF1, CEMIP2, CEP104, CEP126, CEP44, CEP57, CEP57L1, CEP63, CEP85, CETN3, CFAP20, CFDP1, CHAD, CHCHD10, CHKA, CHMP2A, CHMP5, CHORDC1, CHP2, CIAO2A, CISD1, CITED2, CKS2, CLDN23, CLIP1, CLK1, CLYBL, CMTR2, CNGA1, CNKSR3, CNOT4, CNST, COBLL1, COG3, CPEB2, CPEB3, CPM, CPOX, CPT1A, CRACD, CRAT, CREB1, CREB3L2, CRKL, CROT, CRY2, CRYL1, CTCF, CTDSPL, CTNND1, CTR9, CUL5, CWC15, CWF19L2, CYB5R5, CYCS, CYP2B6, CYP2F1, CYP2R1, CYP4F2, DAB1, DBP, DCP2, DCTN5, DDX17, DDX6, DEDD2, DEFB1, DENND4C, DESI2, DHRS1, DHRS9, DIPK2A, DNAI4, DNAJA1, DNAJA2, DNAJA4, DNAJB1, DNAJB14, DNAJB4, DNAJB6, DNAJB9, DNAJC2, DNAJC21, DNAJC3, DNAJC4, DNASE2B, DPH6, DR1, DUSP19, DUSP6, DYNC1LI2, DYNLL1, DYNLT2B, DYRK1A, DYRK2, EAF1, EDEM3, EDN2, EED, EEF1AKMT2, EGF, EGLN1, EHD1, EIF1AD, EIF2AK3, ELAPOR2, ELF2, ELF3, ELMOD2, ENDOD1, ENTPD5, EPB41, EPC1, EPHX1, EPHX2, ESAM, ESCO1, ESF1, ETFDH, ETNK1, EXPH5, EYA3, FAAH, FABP1, FABP2, FAM111A, FAM114A1, FAM117B, FAM133B, FAM13A, FAM149B1, FAM177A1, FAM3C, FAM47E, FAM8A1, FBXL17, FBXL4, FBXO48, FGD4, FGF9, FGFR3, FH, FKBP4, FLRT1, FLVCR2, FNBP1, FNDC3A, FNIP2, FNTA, FOLR1, FOXA3, FOXD1, FOXD2, FOXO3, FRK, FRRS1, FRYL, FSAF1, FUBP1, FUCA1, FYRD1, FZD5, G3BP2, GAB1, GABPA, GABPB1, GABPB2, GABRA2, GAL3ST4, GALM, GALNT12, GARRE1, GCC1, GCH1, GCNA, GCNT1, GFPT1, GLIS3, GNAI1, GNAQ, GNPAT, GNPTAB, GOLGA4, GOLGA8N, GOLGA8R, GOLPH3L, GON7, GOPC, GPATCH2, GPBP1, GPR161, GPR180, GPRASP3, GPT, GRAMD1C, GRM8, GRPEL2, GSAP, GSTK1, GUCA2A, GXYLT2, H2AC11, H2BC26, H2BC5, HAAO, HAVCR1, HBEGF, HCCS, HEMK2, HERPUD1, HGSNAT, HHAT, HIKESHI, HINFP, HIPK2, HIPK3, HMGCS2, HMGN3, HMGN5, HNF4A, HNF4G, HNRNPH3, HNRNPLL, HOXA5, HPS5, HRH1, HSBP1L1, HSD17B11, HSPA1A, HSPA1B, HSPA4L, HSPA8, HSPB1, HSPH1, HUS1, HYCC2, ICOSLG, ID3, IFI44L, IFT122, IFT88, IGF2, IHH, IL23R, ING1, INTS6, IRAK4, IRF6, IRF8, ITSN1, IVNS1ABP, JADE1, JAK2, JAM2, JMJD6, JRKL, KANK2, KANSL1L, KAT2B, KATNAL2, KBTBD7, KCNJ14, KCTD6, KDM2A, KDM4C, KDM7A, KGD4, KHDC4, KIF21A, KIN, KL, KLF11, KLF9, KLHDC10, KLHL11, KLHL20, KLHL28, KLHL36, KLHL7, KLHL8, KMT2C, KMT2E, KMT5B, KRCC1, KRIT1, LAMTOR4, LANCL3, LARP1B, LARP4, LATS1, LCOR, LCORL, LEAP2, LEF1, LGALS4, LGI4, LHPP, LIMA1, LIN7C, LMAN2L, LMBRD2, LMNTD2, LNX1, LRIF1, LRIT2, LRP2BP, LRRC19, LRRC26, LRRC57, LRRCC1, LRRIQ4, LTN1, LUC7L2, LUZP2, LYRM7, LYSMD3, LZIC, MACROD1, MAGI3, MAML2, MAOA, MAP1LC3A, MAP1LC3B, MAP3K1, MAP3K4, MAPK14, MARCKS, MARVELD2, MB, MBNL2, MBNL3, MCL1, MCTP2, MED14, MED20, MEF2C, MEGF6, MEP1A, METRNL, METTL15, METTL2B, MGA, MGAT4A, MIA2, MIDN, MIER3, MIGA2, MINDY2, MKLN1, MKRN1, MLEC, MMP28, MNX1, MOB3B, MOCS2, MPC1, MPC2, MPHOSPH8, MPPE1, MPZL3, MRAP2, MRFAP1L1, MROH7, MRPL18, MS4A12, MSANTD2, MSH3, MST1, MSTN, MT-ATP8, MTPN, MUC3A, MYH7B, MYO18A, MYO1A, MYO6, MYOM1, NAAA, NAALADL2, NAB1, NAF1, NAP1L4, NAPEPLD, NCK1, NCOA5, NDNF, NDRG2, NDUFA1, NDUFA5, NDUFC2, NECTIN3, NEK7, NEMF, NEU4, NFE2L2, NFIA, NFIB, NFYA, NFYB, NHLRC2, NIPAL2, NKTR, NLK, NMNAT1, NMRK1, NNT, NOAZFP, NOS1AP, NPAT, NPY1R, NR2F2, NR3C2, NRARP, NSD3, NSUN3, NT5E, NTN4, NUB1, NUMB, NUP43, NXPE1, OCRL, OSBP, OSTM1, OTUD7B, OTULIN, OXR1, P2RY1, PAFAH1B2, PAFAH2, PAG1, PAIP2B, PAK1, PANK1, PAPSS2, PARD3B, PARD6B, PARP16, PATJ, PAWR, PCF11, PCP2, PCYT1A, PDCD4, PDE12, PDE4D, PDE4DIP, PDE5A, PDE6A, PDE8A, PDLIM5, PDXDC1, PDZK1, PECR, PER1, PER2, PEX11A, PFKFB2, PGRMC2, PHF14, PHF21A, PHF8, PHLPP2, PHYH, PITX2, PIWIL4, PJA2, PKDCC, PKIB, PKNOX1, PLA2R1, PLCE1, PLCH1, PLCL2, PLEKHA8, PLEKHB2, PLEKHF2, PM20D2, PMS2, PNPLA8, POLH, POLR3GL, POMZP3, PPARGC1A, PPDPF, PPID, PPIL6, PPIP5K2, PPM1B, PPM1L, PPME1, PPP1CB, PPP1R12A, PPP1R3B, PPP2CB, PPP2R1B, PPP4R3A, PPP4R3B, PREPL, PRKAB2, PRKACB, PRKAG2, PRKG1, PRKX, PRLR, PRP4K, PRPF38B, PRPF39, PRR14L, PRR5L, PRRG4, PRSS16, PSMD10, PTAR1, PTEN, PTPN13, PTPN20, PTPRN2, PURA, PURB, PWWP2A, QRFP, QRICH2, QSER1, R3HCC1L, RAB14, RAB21, RAB4A, RAB6A, RABGAP1L, RAD52, RALA, RAP1GDS1, RAP2A, RARRES2, RASSF10, RASSF3, RAVER2, RBAK, RBBP5, RBBP6, RBM12B, RBM14, RBM15, RBM23, RBM25, RBM3, RBM47, RBM5, RBM7, RBPJ, RC3H1, RC3H2, RCOR1, RDH10, REST, RFK, RFX3, RGPD1, RHBDL2, RHOU, RIC8B, RIOK3, RMDN1, RNF111, RNF168, RNF19B, RNF32, RNPC3, ROCK1, RORC, RP2, RPAP3, RPL34, RPL36, RSBN1, RSBN1L, RSF1, RSPH3, RSRC2, RSRP1, RWDD1, RYBP, SACK1B, SACM1L, SAFB, SAFB2, SAMD12, SAP30L, SATB1, SAXO2, SBDS, SCAF11, SCAI, SCARF1, SCIN, SCML4, SCNN1B, SCP2, SCYL2, SDE2, SDSL, SECISBP2L, SELENBP1, SEMA3C, SENP6, SERP1, SERTAD1, SERTAD2, SESN3, SETDB2, SFPQ, SFXN5, SGCB, SGK2, SH3BGRL2, SH3RF1, SHOC2, SI, SIAE, SIAH2, SIDT1, SIDT2, SIK2, SIPA1L2, SIRAL1, SKAP2, SLAIN2, SLC13A4, SLC16A9, SLC1A1, SLC22A23, SLC22A5, SLC25A4, SLC25A40, SLC25A42, SLC26A3, SLC2A4RG, SLC30A10, SLC30A4, SLC33A1, SLC35A3, SLC35D1, SLC37A2, SLC38A4, SLC41A2, SLC44A1, SLC51A, SLC51B, SLC67A2, SLC9A2, SLF2, SMAD4, SMAP1, SMARCA2, SMIM14, SMIM19, SMIM31, SMNDC1, SMPD1, SNAPC1, SNAPC3, SNRNP48, SNTB2, SNX27, SNX3, SOCS6, SOS1, SOWAHB, SOWAHD, SOX13, SPDYA, SPDYE5, SPIN4, SPINDOC, SPOPL, SPRY1, SPRY4, SPRYD7, SPTY2D1, SREK1, SRGAP1, SRI, SRPK2, SRSF1, SRSF10, SRSF11, SRSF3, SRSF7, ST8SIA6, STAB2, STARD13, STEAP2, STIP1, STK17A, STK17B, STK31, STK35, STK38L, STPG1, STRADB, STRC, STX12, STX19, STX3, STX6, STXBP5, STYK1, SUCLG2, SUDS3, SUGT1, SULT1B1, SVOPL, SYNJ1, SYT13, SYTL5, TAF13, TAF3, TAOK2, TBC1D12, TBCEL, TCAP, TCEA3, TDP2, TEF, TENT4B, TENT5C, TERF1, TERF2IP, TET2, TEX11, TFF2, THAP10, THAP2, THAP5, THBS1, THBS4, THNSL1, THRB, TIA1, TIMM8A, TIMP4, TLE3, TM2D3, TMC4, TMED5, TMEM132E, TMEM134, TMEM170A, TMEM236, TMEM263, TMEM41B, TMEM50B, TMEM82, TMT1A, TNIK, TNNC1, TNPO3, TOB2, TOLLIP, TOMM7, TOR4A, TPBG, TRA2A, TRA2B, TRAF6, TRAK2, TRHDE, TRIM13, TRIM3, TRIM36, TRIM4, TRIM5, TRIM52, TRIM56, TRIQK, TRMT1L, TRMT44, TRPM4, TSC22D2, TSC22D3, TSPAN12, TSPAN13, TTC33, TTC39B, TTC9C, TTLL6, TTPA, TUT7, TXNIP, TYW1B, UAP1, UBE2H, UBFD1, UBL3, UBN2, UBQLN2, UBR1, UBR2, UBXN2B, UFM1, UGDH, UGT2A3, UHMK1, UHRF2, UMAD1, UPF3B, UQCRB, URGCP, USH1C, USO1, USP31, USP33, USP47, USPL1, UTP23, VEGFB, VPS26B, VPS41, VPS50, VSIG10, VSIG2, WASL, WDR7, WEE1, WFIKKN1, WHAMM, XPNPEP2, YIPF6, YJEFN3, YTHDC1, YTHDF3, YWHAG, ZBED11, ZBTB10, ZBTB11, ZBTB21, ZBTB41, ZBTB43, ZBTB44, ZBTB7A, ZC3H13, ZC3H6, ZCCHC2, ZDHHC6, ZFP62, ZKSCAN5, ZMAT1, ZNF12, ZNF24, ZNF248, ZNF326, ZNF398, ZNF44, ZNF468, ZNF506, ZNF573, ZNF638, ZNF654, ZNF674, ZNF721, ZNF736, ZNF800, ZNF808, ZNF862, ZNF91, ZNF92, ZNHIT6, ZRANB2, ZRSR2
